Gene lists read by software from the paper's tables and supplementary files (Rummagene). Names were converted to human gene symbols, whatever the organism studied; row order is not kept.

Genes (5): ABCA7 BIN1 CLU CR1 PICALM
Column: fnagi-07-00099.nxml--Gene
Caption: The Alzheimer Association (http://www.alzforum.org/) has ranked the top six risk genes, shown in Table **1**  The top six AD risk genes that interact with tauApoEBIN1CLUABCA7CR1PICALM

Paper: PMC4440377
